Gene lists read by software from the paper's tables and supplementary files (Rummagene). Names were converted to human gene symbols, whatever the organism studied; row order is not kept.

Genes (7): TNFSF14, TNFSF18, TNFSF9, VSIR, TNFSF15, TNFRSF9, TNFSF4
Column: DataSheet5.PDF-0-VTCN1
Caption: Click here for additional data file

Genes (15): CD86, ICOSLG, ICOS, LAG3, CD40, CTLA4, HHLA2, CD40LG, HAVCR2, CD70, CD80, CD44, LAIR1, CD28, CD276
Column: DataSheet5.PDF-4-Unnamed_6
Caption: Click here for additional data file

Genes (7): CD200, CD276, BTNL2, CD274, CD244, BTLA, CD200R1
Column: DataSheet5.PDF-5-Unnamed_3
Caption: Click here for additional data file

Genes (5): DLD, PDHB, LIAS, LIPT1, DLAT
Column: DataSheet6.PDF-0-
Caption: Click here for additional data file

Paper: PMC10291194
